Paper: PMC11079073
Gene lists read by software from the paper's tables and supplementary files (Rummagene). Names were converted to human gene symbols, whatever the organism studied; row order is not kept.

Column: 41420_2024_1971_MOESM3_ESM.docx-0-primers
Genes (8): SLC27A1, SLC27A3, GAPDH, FADS1, SLC27A4, SLC27A2, FADS2, SLC27A6
